Paper: PMC12102770
Gene lists read by software from the paper's tables and supplementary files (Rummagene). Names were converted to human gene symbols, whatever the organism studied; row order is not kept.

Column: EEJ-10-198.nxml-TABLE_1-Target_gene; EEJ-10-198.nxml-TABLE_3-Target_gene
Genes (6): ALPL, BGLAP, BMP2, DMP1, DSPP, RUNX2
